Paper: PMC9827530
Source: Rummagene, which extracts columns of genes from supplementary tables. Genes are given as human symbols even where the study used another organism, and not in the table's order.

Column: JCB_202204113_TableS2.xlsx-Individual_transcripts-Unnamed_3
Caption: analysis to examine pathways potentially altered in the two compartments (Fig. 3 E and **Table S2**)  shows GO term analysis of the differential gene expression in the somatodendritic and axonal compartment of Smn knockdown and GFP-expressing control motoneurons grown in compartmentalized chambers  Click here for additional data file
Genes (45): ARF1, ARL8A, ATP1B1, ATP5F1A, ATP5F1B, ATP5ME, ATP5MF, ATP6V0B, ATP6V0D1, ATP6V0E2, ATP6V1B2, ATP6V1D, ATP6V1E1, ATP6V1F, ATP8B2, CLASP2, COX5B, DCTN6, DNM3, DYNC1I2, GNAI1, GNAL, GNG2, KIF5A, MARCKS, NAV1, NDUFB10, RAB2A, RAB3C, RAB6B, SDHA, SDHB, SDHC, SEPTIN11, SEPTIN3, SHROOM2, SNCA, STAU2, STRBP, TUBA1B, TUBB2A, TUBB2B, UQCR10, UQCRC1, UQCRH
